Paper: PMC12182784 (part 2 of 2)
Source: Rummagene, which extracts columns of genes from supplementary tables. Genes are given as human symbols even where the study used another organism, and not in the table's order.

Column: BLOODA_ADV-2025-016180-mmc2.xlsx-7_DOWN-Transcript
Genes (1331): A4GALT, AASS, ABCA6, ABCB4, ABHD13, ABHD6, ABI3, ABI3BP, ABLIM1, ABLIM3, ABTB3, ACAP1, ACAP2, ACER3, ACKR1, ACSL6, ACTA2, ACTB, ACTR3, ADAM19, ADAM20, ADAM28, ADAMTS10, ADAMTS5, ADAMTSL3, ADARB1, ADCY5, ADD2, ADD3, ADGRA2, ADGRB1, ADGRF5, ADH1B, ADHFE1, ADPRH, ADPRM, ADRA2A, AFAP1L1, AFF3, AIF1, AK9, AKAP12, AKAP13, AKR1C1, AKT3, AKTIP, ALG6, ALPK2, AMFR, AMIGO1, AMIGO2, AMN1, AMOTL2, AMT, AMY2B, AMZ1, ANGPT2, ANGPTL1, ANK2, ANKAR, ANKRD29, ANKRD33B, ANKRD44, ANKRD6, ANKS1B, ANTXR1, ANXA2R, AOAH, APBB1, APOBEC3G, AR, ARAP2, ARHGAP15, ARHGAP17, ARHGAP20, ARHGAP24, ARHGAP25, ARHGAP29, ARHGAP9, ARHGDIB, ARHGEF1, ARHGEF18, ARHGEF6, ARID1B, ARID4A, ARID5B, ARK2C, ARL10, ARL11, ARL4C, ARNT2, ARPC1B, ARRDC2, ARRDC5, ATAD2B, ATF7IP, ATG16L2, ATM, ATOH8, ATP1B2, ATP2B1, ATP6V1G2, AUTS2, B3GALT4, BACE1, BACH2, BANK1, BASP1, BCAM, BCAS4, BCL11A, BCL11B, BCL2, BCL6, BCL7A, BEND4, BEX4, BICDL1, BIN1, BIRC3, BLK, BMAL1, BMP2K, BNIP3, BRD3, BRWD3, BST1, BTBD9, BTG1, BTLA, BTN3A3, C10orf143, C11orf21, C16orf54, C1QTNF1, C1QTNF3, C1S, C1orf162, C1orf198, C1orf54, C2CD2, C3, C5, C7, C9orf72, CACNA2D4, CADM3, CALD1, CALHM2, CAMK4, CARF, CARNS1, CATSPER2, CATSPERE, CAVIN2, CBLN3, CBX7, CCDC126, CCDC170, CCDC28B, CCDC80, CCDC92, CCL14, CCL19, CCL2, CCL21, CCN1, CCND3, CCNG2, CCR4, CCR7, CD2, CD209, CD22, CD226, CD247, CD302, CD37, CD3D, CD3G, CD4, CD40, CD47, CD5, CD52, CD58, CD6, CD7, CD72, CD74, CD79B, CD80, CD82, CD83, CD84, CD99, CDC14A, CDC42SE1, CDC42SE2, CDH11, CDH23, CDH26, CDK19, CDK5R1, CDKL1, CDKN1C, CDKN2D, CDYL2, CELF2, CELSR1, CEMIP, CEP135, CEP68, CEP85L, CERS4, CETP, CFP, CGNL1, CHD3, CHI3L2, CHIC2, CHN1, CHRDL1, CHRNA7, CHST7, CIITA, CILP, CLDN5, CLEC1A, CLEC2D, CLEC4A, CLIC2, CLIP3, CLIP4, CLK4, CLMP, CLN8, CLSTN2, CLU, CNN2, CNN3, CNR2, CNRIP1, CNTN4, CNTNAP3B, COL12A1, COL19A1, COL27A1, COL8A2, COLQ, CORO2B, COTL1, CP, CPAMD8, CPE, CPQ, CR1, CREBL2, CRIP1, CRLF3, CRTAM, CRTC3, CRYAB, CRYBG1, CSF1, CSF1R, CSF2RA, CSF2RB, CSRP2, CST3, CTLA4, CTSH, CTSW, CX3CR1, CXCL12, CXCL13, CXCR4, CYB561A3, CYBB, CYBRD1, CYFIP2, CYLD, CYP1B1, CYP2U1, CYP46A1, CYRIA, CYSLTR2, CYTH1, DAB2, DACT1, DACT3, DAPP1, DAZAP2, DCHS1, DCK, DCLK1, DCN, DCP2, DDX60L, DEF6, DEK, DENND11, DENND2D, DENND4A, DENND5A, DEPDC5, DEPP1, DGKA, DGKG, DGKZ, DIPK1B, DNAAF9, DNAI4, DNAJB14, DOC2B, DOCK10, DOCK11, DOCK2, DOK6, DPEP2, DPT, DPYSL2, DPYSL3, DSE, DTHD1, DTX1, DUSP18, DUSP2, DYRK1A, EBF1, EBF2, EBF3, ECHDC2, ECM2, EED, EEIG1, EGFLAM, EGR2, EHD3, EIF5A2, ELF4, ELOVL5, EMB, ENPP2, EPS15, ERCC6, ERG, ERMARD, ERO1B, ERP27, ETS1, EVA1C, EVL, F8, FAAH2, FADS3, FAM117B, FAM13C, FAM161B, FAM184A, FAM24B, FAM53B, FAM76A, FAS, FAT3, FAT4, FBLN5, FBLN7, FBN2, FBXO3, FCHSD1, FCN1, FCRL1, FCRL3, FERMT2, FGD2, FGD3, FGD6, FGF11, FGFR1, FIG4, FLRT2, FLT3LG, FLT4, FMNL3, FMO2, FMOD, FNBP1, FNDC1, FOXC1, FOXO1, FOXP1, FOXP3, FPGT, FRA10AC1, FRMD4B, FRY, FSCN1, FXYD2, FXYD6, FYB1, FYN, FZD4, GAB3, GABBR1, GALNT10, GALNT11, GALNT14, GALNT16, GARRE1, GBGT1, GCNT4, GEM, GGA2, GGT5, GIMAP1, GIMAP2, GIMAP4, GIMAP5, GIMAP6, GIMAP7, GIMAP8, GLIPR1, GNAL, GNAQ, GNB5, GNG2, GNRH1, GOLGA7B, GOLGA8O, GOLGA8R, GPCPD1, GPR137B, GPR146, GPR174, GPR176, GPR18, GPR21, GPR34, GPR52, GPR65, GPRASP1, GPRASP2, GPRC5B, GPSM3, GRAP, GRAP2, GRAPL, GRB10, GRIP1, GRK3, GSAP, GSDME, GSTM3, GUCY1B1, GXYLT2, H3-7, HACD4, HAPLN3, HCLS1, HEBP1, HECA, HECTD2, HEG1, HERC1, HERC3, HERC4, HGSNAT, HHEX, HHIPL1, HIVEP3, HLA-DMA, HLA-DMB, HLA-DOA, HLA-DOB, HLA-DPA1, HLA-DPB1, HLA-DQA1, HLA-DQA2, HLA-DRA, HLA-DRB5, HLA-F, HLF, HOXD3, HRH2, HS3ST1, HS3ST3A1, HS3ST3B1, HSPA12A, HSPB6, HSPB8, HVCN1, HYI, ICOS, ICOSLG, IFIT2, IFITM2, IFNGR1, IFT88, IGFBP3, IGFBP7, IGIP, IGSF10, IHO1, IKBKB, IKZF1, IKZF2, IL10RA, IL11RA, IL17RA, IL17RD, IL18, IL18R1, IL21R, IL33, IL3RA, IL4R, IL7R, IL9R, IMPG2, INMT, INPP4B, INPP5D, INPP5F, INSYN2B, INTS6L, IPCEF1, IQSEC2, IRAG2, IRF8, ITGAD, ITGAM, ITGAX, ITGB2, ITIH5, ITK, ITPKB, ITPR1, ITSN2, JADE2, JADE3, JAK1, JAK2, JAM2, JAM3, JAML, JAZF1, JHY, KAT2B, KATNAL1, KCNC3, KCNE4, KCNH8, KCNIP2, KCNMA1, KCNMB1, KCTD12, KDM6A, KHNYN, KIAA0408, KIF5C, KL, KLF2, KLF6, KLF8, KLHDC1, KLHL29, KLHL36, KLHL5, KLHL6, KLRD1, KLRG1, KMO, KPNA5, KSR2, L1CAM, L3MBTL3, LACC1, LAMA3, LAMA5, LAMP3, LAPTM5, LASP1NB, LAT, LAYN, LBH, LCK, LCP1, LDAF1, LDLRAD4, LEF1, LEPR, LEPROTL1, LFNG, LGALS8, LGI2, LHFPL6, LIFR, LIMCH1, LIMD2, LIMS2, LMO2, LMOD1, LNPEP, LONRF1, LPAR1, LPAR5, LPAR6, LPIN2, LPL, LRATD2, LRCH4, LRRC37A3, LRRFIP1, LRRK2, LST1, LTB, LTBP2, LTBP3, LY6G5B, LY75, LY86, LYL1, LYRM9, LYSMD2, LYST, LYVE1, MAGED4B, MALT1, MAML2, MAOB, MAP2K4, MAP3K14, MAP3K6, MAP3K8, MAP4K2, MAP4K4, MAPK1, MAPRE2, MAPT, MARCHF1, MARCKSL1, MARCO, MAST4, MATN2, MBNL1, MBP, MCOLN2, MCOLN3, MCUB, MEAK7, MECP2, MEGF6, MEOX1, MEOX2, MFAP4, MFHAS1, MGAT4A, MGP, MICAL3, MID2, MIDEAS, MILR1, MIPOL1, MLYCD, MMP9, MMRN2, MOB1B, MORC3, MOSPD2, MPEG1, MPP3, MPZL3, MRAS, MS4A1, MS4A4E, MSL3, MSRA, MTARC2, MTERF4, MTMR9, MTSS1, MTURN, MUC16, MXRA7, MYBL1, MYCL, MYCT1, MYEF2, MYH11, MYL12A, MYLIP, MYLK4, MYO1E, MYO1G, MYO9A, MYOM1, MYRIP, N4BP2L1, N4BP2L2, N4BP3, NAGK, NCEH1, NCF4, NCKAP1L, NCOA1, NDE1, NDRG4, NECAP2, NEGR1, NEIL1, NEK10, NEK6, NFATC1, NFATC2, NFIB, NFKB1, NFKBID, NFKBIZ, NIN, NINJ2, NINL, NKD1, NLRC3, NMNAT2, NMNAT3, NOSIP, NOTCH2, NOTCH2NLA, NOTCH2NLC, NOVA1, NPHP3, NPIPB4, NPL, NPR3, NPTXR, NR1D2, NR2F1, NR2F2, NR3C1, NRIP1, NRIP2, NRP2, NRXN2, NRXN3, NTRK2, NTRK3, NUAK1, OBSL1, OFD1, OGFRL1, OLFM1, OLFM2, OLFML1, OMD, ORAI1, ORC4, OSBPL10, OSMR, OTUD3, OTULIN, OXNAD1, P2RY13, P2RY14, P3H2, PACS1, PAG1, PAK3, PAN3, PAPLN, PARD3B, PARD6G, PARP12, PARP14, PARP15, PARP8, PARVG, PASK, PATL2, PAX5, PBX3, PCDH7, PCDHGA10, PCDHGB6, PCDHGB7, PCDHGC3, PCED1B, PCNX1, PDCD1, PDE3B, PDE6B, PDE7A, PDE7B, PDK3, PDLIM3, PELI2, PER3, PGGHG, PGM5, PHACTR1, PHC1, PHEX, PHF11, PHLDB2, PIGB, PIK3AP1, PIK3CD, PIK3IP1, PIK3R1, PIKFYVE, PIM1, PIP4K2A, PITPNC1, PITPNM2, PIWIL4, PLA1A, PLA2G4C, PLA2R1, PLCB2, PLCG1, PLCXD2, PLEK, PLEKHA1, PLEKHA2, PLEKHF2, PLEKHG1, PLEKHG5, PLEKHG7, PLEKHM3, PLEKHO1, PLGLB1, PLSCR1, PLSCR3, PLSCR4, PLXDC1, PLXNA4, PNISR, PNMA3, PNRC1, POPDC2, POU5F2, PPM1K, PPM1M, PPP1R16B, PPP1R18, PPP1R3D, PPP1R3F, PRDM11, PRELP, PRKAG2, PRKCB, PRKCE, PRKCH, PRKN, PRMT2, PROX1, PRRT2, PRRX1, PRTG, PSIP1, PTGDS, PTK2, PTPN14, PTPRC, PTPRE, PTPRM, PTPRS, PVRIG, PXK, PYGM, PYGO1, QTMAN, RAB11FIP1, RAB11FIP4, RAB32, RAB34, RAB4B, RAB6B, RAB7B, RAB8B, RABL2A, RAD51B, RAI14, RAI2, RALGAPA2, RAMP2, RANBP17, RAPGEF6, RARB, RARRES2, RASA3, RASAL3, RASGEF1A, RASGEF1B, RASGRF2, RASGRP1, RASGRP2, RASL11A, RASSF2, RASSF3, RASSF9, RBL2, RBM43, RBM4B, RBMS1, RBP5, RCAN3, RDH16, RDH5, REL, RELT, RESF1, RETREG1, RFTN1, RFX2, RGPD5, RGS12, RGS19, RIC3, RIGI, RIMKLB, RIN3, RIPOR1, RIPOR2, RNASE4, RNASEL, RNASET2, RNF125, RNF144A, RNF150, ROBO1, RORA, RRAS2, RTKN2, RTL6, RTN1, S1PR1, S1PR3, SAMD4A, SAMD8, SAP25, SARM1, SASH1, SATB1, SAYSD1, SBK1, SC5D, SCARA3, SCIMP, SCML1, SCML4, SCN4B, SCUBE3, SEC14L2, SECISBP2L, SEL1L3, SELL, SELP, SEMA4D, SEMA4F, SEMA5A, SEMA5B, SEMA7A, SENP7, SEPTIN1, SERINC5, SERPINB8, SERPINF2, SESN3, SETBP1, SFI1, SFRP1, SFRP4, SFXN3, SGPP1, SGTB, SH2D1A, SH2D3C, SH3BP5, SH3TC1, SH3YL1, SHE, SHISAL2A, SIDT1, SIGLEC1, SIGLEC10, SIMC1, SIPA1, SIRPB2, SIRPG, SIT1, SKI, SLA, SLA2, SLAMF1, SLAMF6, SLC15A4, SLC16A2, SLC1A2, SLC1A3, SLC22A17, SLC22A3, SLC24A3, SLC24A4, SLC26A7, SLC2A3, SLC2A6, SLC39A10, SLC44A2, SLC45A3, SLC46A3, SLC7A7, SLC8A1, SLC9A7, SLC9A9, SLCO2B1, SLFN5, SLIT3, SMAD3, SMAD4, SMAP2, SMARCA1, SMARCA2, SMCHD1, SMIM14, SMO, SNCAIP, SNED1, SNN, SNX2, SNX20, SNX22, SNX33, SNX9, SORL1, SOX13, SP100, SP110, SP4, SPART, SPDYA, SPEF2, SPG11, SPI1, SPIB, SPIN2A, SPNS2, SPOCK2, SPRY3, SRGAP1, SSTR2, ST6GALNAC5, ST8SIA1, STAG3, STAMBPL1, STAT4, STAT5A, STAT5B, STIMATE-MUSTN1, STK10, STK17B, STK32B, STMN3, STOX2, STRC, STX7, STYX, SULT1C2, SUMO4, SUSD1, SVEP1, SVIL, SWAP70, SYCP2, SYDE1, SYNPO2, SYNRG, SYPL1, SYS1, SYT15, SYT15B, TAFA2, TAGAP, TAGLN, TAMALIN, TANGO2, TANK, TAS2R31, TAS2R43, TBC1D10A, TBC1D10C, TBC1D15, TBC1D30, TBC1D4, TBC1D8, TBCK, TBX1, TBX18, TBX19, TBX21, TC2N, TCAF2, TCEAL3, TCEANC, TCF7, TCF7L1, TCP11L2, TDRP, TEAD2, TENT5A, TESPA1, TEX9, TF, TFAP2E, TFEB, TFPI, TGFBR1, TGFBR2, THBD, THRB, TIAM2, TIFAB, TIGIT, TIMP3, TIPE2, TJP1, TLCD4-RWDD3, TLCD5, TLR10, TM2D1, TM4SF18, TMC8, TMED8, TMEM119, TMEM131L, TMEM150C, TMEM156, TMEM163, TMEM178B, TMEM200B, TMEM204, TMEM220, TMEM229B, TMEM255B, TMEM273, TMEM47, TMEM50B, TMEM71, TMLHE, TMOD1, TMOD2, TMSB15B, TMSB15C, TMSB4X, TNC, TNF, TNFAIP3, TNFRSF11B, TNFRSF13C, TNFRSF25, TNFRSF9, TNFSF12, TNFSF8, TNS1, TOX, TPD52L1, TPM2, TRAF1, TRAF3IP3, TRAF5, TRAT1, TRIB2, TRIM14, TRIM22, TRIM34, TRIM38, TRIM44, TRIM5, TRIM68, TRPC1, TSPAN14, TSPAN2, TSPAN32, TSPAN33, TSPAN5, TSPYL2, TTC14, TTC16, TTC24, TTC34, TTC39B, TTC39C, TTC9, TUB, TXK, TXNIP, UBA7, UBAC2, UBASH3A, UBD, UCP2, UGCG, ULK2, UNC119, UPB1, USP12, USP20, USP33, USP51, UST, UVRAG, UXS1, VAMP1, VAMP2, VANGL2, VCAM1, VMA22, VNN2, VPS13C, VPS13D, WASF3, WASHC4, WDFY2, WDFY4, WDR5B, WNK3, WWC2, YAP1, YPEL1, YPEL2, YPEL5, ZAP70, ZBTB10, ZBTB14, ZBTB16, ZBTB18, ZBTB20, ZBTB25, ZBTB37, ZBTB4, ZBTB43, ZBTB46, ZC3H12D, ZCCHC18, ZCCHC2, ZDHHC11B, ZDHHC17, ZDHHC21, ZDHHC24, ZEB2, ZFAND4, ZFHX4, ZFP14, ZFP28, ZFP3, ZFP36L1, ZFP36L2, ZFP90, ZFPM1, ZFPM2, ZHX2, ZMAT1, ZMAT3, ZMYM1, ZNF140, ZNF154, ZNF155, ZNF175, ZNF19, ZNF223, ZNF225, ZNF227, ZNF230, ZNF234, ZNF25, ZNF256, ZNF285, ZNF287, ZNF318, ZNF333, ZNF345, ZNF347, ZNF354C, ZNF362, ZNF382, ZNF397, ZNF415, ZNF423, ZNF43, ZNF430, ZNF439, ZNF441, ZNF467, ZNF471, ZNF483, ZNF487, ZNF493, ZNF502, ZNF506, ZNF528, ZNF529, ZNF540, ZNF549, ZNF559, ZNF559-ZNF177, ZNF565, ZNF570, ZNF582, ZNF605, ZNF610, ZNF641, ZNF660, ZNF665, ZNF667, ZNF677, ZNF699, ZNF71, ZNF737, ZNF75D, ZNF763, ZNF773, ZNF792, ZNF814, ZNF83, ZNF831, ZNF84, ZNF846, ZNF860, ZNF879, ZNF891, ZXDA

Column: BLOODA_ADV-2025-016180-mmc2.xlsx-7_DOWN-SYMBOL
Genes (1329): A4GALT, AASS, ABCA6, ABCB4, ABHD13, ABHD6, ABI3, ABI3BP, ABLIM1, ABLIM3, ABTB3, ACAP1, ACAP2, ACER3, ACKR1, ACSL6, ACTA2, ACTB, ACTR3, ADAM19, ADAM20, ADAM28, ADAMTS10, ADAMTS5, ADAMTSL3, ADARB1, ADCY5, ADD2, ADD3, ADGRA2, ADGRB1, ADGRF5, ADH1B, ADHFE1, ADPRH, ADPRM, ADRA2A, AFAP1L1, AFF3, AIF1, AK9, AKAP12, AKAP13, AKR1C1, AKT3, AKTIP, ALG6, ALPK2, AMFR, AMIGO1, AMIGO2, AMN1, AMOTL2, AMT, AMY2B, AMZ1, ANGPT2, ANGPTL1, ANK2, ANKAR, ANKRD29, ANKRD33B, ANKRD44, ANKRD6, ANKS1B, ANTXR1, ANXA2R, AOAH, APBB1, APOBEC3G, AR, ARAP2, ARHGAP15, ARHGAP17, ARHGAP20, ARHGAP24, ARHGAP25, ARHGAP29, ARHGAP9, ARHGDIB, ARHGEF1, ARHGEF18, ARHGEF6, ARID1B, ARID4A, ARID5B, ARK2C, ARL10, ARL11, ARL4C, ARNT2, ARPC1B, ARRDC2, ARRDC5, ATAD2B, ATF7IP, ATG16L2, ATM, ATOH8, ATP1B2, ATP2B1, ATP6V1G2, AUTS2, B3GALT4, BACE1, BACH2, BANK1, BASP1, BCAM, BCAS4, BCL11A, BCL11B, BCL2, BCL6, BCL7A, BEND4, BEX4, BICDL1, BIN1, BIRC3, BLK, BMAL1, BMP2K, BNIP3, BRD3, BRWD3, BST1, BTBD9, BTG1, BTLA, BTN3A3, C10orf143, C11orf21, C16orf54, C1QTNF1, C1QTNF3, C1S, C1orf162, C1orf198, C1orf54, C2CD2, C3, C5, C7, C9orf72, CACNA2D4, CADM3, CALD1, CALHM2, CAMK4, CARF, CARNS1, CATSPER2, CATSPERE, CAVIN2, CBLN3, CBX7, CCDC126, CCDC170, CCDC28B, CCDC80, CCDC92, CCL14, CCL19, CCL2, CCL21, CCN1, CCND3, CCNG2, CCR4, CCR7, CD2, CD209, CD22, CD226, CD247, CD302, CD37, CD3D, CD3G, CD4, CD40, CD47, CD5, CD52, CD58, CD6, CD7, CD72, CD74, CD79B, CD80, CD82, CD83, CD84, CD99, CDC14A, CDC42SE1, CDC42SE2, CDH11, CDH23, CDH26, CDK19, CDK5R1, CDKL1, CDKN1C, CDKN2D, CDYL2, CELF2, CELSR1, CEMIP, CEP135, CEP68, CEP85L, CERS4, CETP, CFP, CGNL1, CHD3, CHI3L2, CHIC2, CHN1, CHRDL1, CHRNA7, CHST7, CIITA, CILP, CLDN5, CLEC1A, CLEC2D, CLEC4A, CLIC2, CLIP3, CLIP4, CLK4, CLMP, CLN8, CLSTN2, CLU, CNN2, CNN3, CNR2, CNRIP1, CNTN4, CNTNAP3B, COL12A1, COL19A1, COL27A1, COL8A2, COLQ, CORO2B, COTL1, CP, CPAMD8, CPE, CPQ, CR1, CREBL2, CRIP1, CRLF3, CRTAM, CRTC3, CRYAB, CRYBG1, CSF1, CSF1R, CSF2RA, CSF2RB, CSRP2, CST3, CTLA4, CTSH, CTSW, CX3CR1, CXCL12, CXCL13, CXCR4, CYB561A3, CYBB, CYBRD1, CYFIP2, CYLD, CYP1B1, CYP2U1, CYP46A1, CYRIA, CYSLTR2, CYTH1, DAB2, DACT1, DACT3, DAPP1, DAZAP2, DCHS1, DCK, DCLK1, DCN, DCP2, DDX60L, DEF6, DEK, DENND11, DENND2D, DENND4A, DENND5A, DEPDC5, DEPP1, DGKA, DGKG, DGKZ, DIPK1B, DNAAF9, DNAI4, DNAJB14, DOC2B, DOCK10, DOCK11, DOCK2, DOK6, DPEP2, DPT, DPYSL2, DPYSL3, DSE, DTHD1, DTX1, DUSP18, DUSP2, DYRK1A, EBF1, EBF2, EBF3, ECHDC2, ECM2, EED, EEIG1, EGFLAM, EGR2, EHD3, EIF5A2, ELF4, ELOVL5, EMB, ENPP2, EPS15, ERCC6, ERG, ERMARD, ERO1B, ERP27, ETS1, EVA1C, EVL, F8, FAAH2, FADS3, FAM117B, FAM13C, FAM161B, FAM184A, FAM24B, FAM53B, FAM76A, FAS, FAT3, FAT4, FBLN5, FBLN7, FBN2, FBXO3, FCHSD1, FCN1, FCRL1, FCRL3, FERMT2, FGD2, FGD3, FGD6, FGF11, FGFR1, FIG4, FLRT2, FLT3LG, FLT4, FMNL3, FMO2, FMOD, FNBP1, FNDC1, FOXC1, FOXO1, FOXP1, FOXP3, FPGT, FRA10AC1, FRMD4B, FRY, FSCN1, FXYD2, FXYD6, FYB1, FYN, FZD4, GAB3, GABBR1, GALNT10, GALNT11, GALNT14, GALNT16, GARRE1, GBGT1, GCNT4, GEM, GGA2, GGT5, GIMAP1, GIMAP2, GIMAP4, GIMAP5, GIMAP6, GIMAP7, GIMAP8, GLIPR1, GNAL, GNAQ, GNB5, GNG2, GNRH1, GOLGA7B, GOLGA8O, GOLGA8R, GPCPD1, GPR137B, GPR146, GPR174, GPR176, GPR18, GPR21, GPR34, GPR52, GPR65, GPRASP1, GPRASP2, GPRC5B, GPSM3, GRAP, GRAP2, GRAPL, GRB10, GRIP1, GRK3, GSAP, GSDME, GSTM3, GUCY1B1, GXYLT2, H3-7, HACD4, HAPLN3, HCLS1, HEBP1, HECA, HECTD2, HEG1, HERC1, HERC3, HERC4, HGSNAT, HHEX, HHIPL1, HIVEP3, HLA-DMA, HLA-DMB, HLA-DOA, HLA-DOB, HLA-DPA1, HLA-DPB1, HLA-DQA1, HLA-DRA, HLA-DRB5, HLA-F, HLF, HOXD3, HRH2, HS3ST1, HS3ST3A1, HS3ST3B1, HSPA12A, HSPB6, HSPB8, HVCN1, HYI, ICOS, ICOSLG, IFIT2, IFITM2, IFNGR1, IFT88, IGFBP3, IGFBP7, IGIP, IGSF10, IHO1, IKBKB, IKZF1, IKZF2, IL10RA, IL11RA, IL17RA, IL17RD, IL18, IL18R1, IL21R, IL33, IL3RA, IL4R, IL7R, IL9R, IMPG2, INMT, INPP4B, INPP5D, INPP5F, INSYN2B, INTS6L, IPCEF1, IQSEC2, IRAG2, IRF8, ITGAD, ITGAM, ITGAX, ITGB2, ITIH5, ITK, ITPKB, ITPR1, ITSN2, JADE2, JADE3, JAK1, JAK2, JAM2, JAM3, JAML, JAZF1, JHY, KAT2B, KATNAL1, KCNC3, KCNE4, KCNH8, KCNIP2, KCNMA1, KCNMB1, KCTD12, KDM6A, KHNYN, KIAA0408, KIF5C, KL, KLF2, KLF6, KLF8, KLHDC1, KLHL29, KLHL36, KLHL5, KLHL6, KLRD1, KLRG1, KMO, KPNA5, KSR2, L1CAM, L3MBTL3, LACC1, LAMA3, LAMA5, LAMP3, LAPTM5, LASP1NB, LAT, LAYN, LBH, LCK, LCP1, LDAF1, LDLRAD4, LEF1, LEPR, LEPROTL1, LFNG, LGALS8, LGI2, LHFPL6, LIFR, LIMCH1, LIMD2, LIMS2, LMO2, LMOD1, LNPEP, LONRF1, LPAR1, LPAR5, LPAR6, LPIN2, LPL, LRATD2, LRCH4, LRRC37A3, LRRFIP1, LRRK2, LST1, LTB, LTBP2, LTBP3, LY6G5B, LY75, LY86, LYL1, LYRM9, LYSMD2, LYST, LYVE1, MAGED4B, MALT1, MAML2, MAOB, MAP2K4, MAP3K14, MAP3K6, MAP3K8, MAP4K2, MAP4K4, MAPK1, MAPRE2, MAPT, MARCHF1, MARCKSL1, MARCO, MAST4, MATN2, MBNL1, MBP, MCOLN2, MCOLN3, MCUB, MEAK7, MECP2, MEGF6, MEOX1, MEOX2, MFAP4, MFHAS1, MGAT4A, MGP, MICAL3, MID2, MIDEAS, MILR1, MIPOL1, MLYCD, MMP9, MMRN2, MOB1B, MORC3, MOSPD2, MPEG1, MPP3, MPZL3, MRAS, MS4A1, MS4A4E, MSL3, MSRA, MTARC2, MTERF4, MTMR9, MTSS1, MTURN, MUC16, MXRA7, MYBL1, MYCL, MYCT1, MYEF2, MYH11, MYL12A, MYLIP, MYLK4, MYO1E, MYO1G, MYO9A, MYOM1, MYRIP, N4BP2L1, N4BP2L2, N4BP3, NAGK, NCEH1, NCF4, NCKAP1L, NCOA1, NDE1, NDRG4, NECAP2, NEGR1, NEIL1, NEK10, NEK6, NFATC1, NFATC2, NFIB, NFKB1, NFKBID, NFKBIZ, NIN, NINJ2, NINL, NKD1, NLRC3, NMNAT2, NMNAT3, NOSIP, NOTCH2, NOTCH2NLA, NOTCH2NLC, NOVA1, NPHP3, NPIPB4, NPL, NPR3, NPTXR, NR1D2, NR2F1, NR2F2, NR3C1, NRIP1, NRIP2, NRP2, NRXN2, NRXN3, NTRK2, NTRK3, NUAK1, OBSL1, OFD1, OGFRL1, OLFM1, OLFM2, OLFML1, OMD, ORAI1, ORC4, OSBPL10, OSMR, OTUD3, OTULIN, OXNAD1, P2RY13, P2RY14, P3H2, PACS1, PAG1, PAK3, PAN3, PAPLN, PARD3B, PARD6G, PARP12, PARP14, PARP15, PARP8, PARVG, PASK, PATL2, PAX5, PBX3, PCDH7, PCDHGA10, PCDHGB6, PCDHGB7, PCDHGC3, PCED1B, PCNX1, PDCD1, PDE3B, PDE6B, PDE7A, PDE7B, PDK3, PDLIM3, PELI2, PER3, PGGHG, PGM5, PHACTR1, PHC1, PHEX, PHF11, PHLDB2, PIGB, PIK3AP1, PIK3CD, PIK3IP1, PIK3R1, PIKFYVE, PIM1, PIP4K2A, PITPNC1, PITPNM2, PIWIL4, PLA1A, PLA2G4C, PLA2R1, PLCB2, PLCG1, PLCXD2, PLEK, PLEKHA1, PLEKHA2, PLEKHF2, PLEKHG1, PLEKHG5, PLEKHG7, PLEKHM3, PLEKHO1, PLGLB1, PLSCR1, PLSCR3, PLSCR4, PLXDC1, PLXNA4, PNISR, PNMA3, PNRC1, POPDC2, POU5F2, PPM1K, PPM1M, PPP1R16B, PPP1R18, PPP1R3D, PPP1R3F, PRDM11, PRELP, PRKAG2, PRKCB, PRKCE, PRKCH, PRKN, PRMT2, PROX1, PRRT2, PRRX1, PRTG, PSIP1, PTGDS, PTK2, PTPN14, PTPRC, PTPRE, PTPRM, PTPRS, PVRIG, PXK, PYGM, PYGO1, QTMAN, RAB11FIP1, RAB11FIP4, RAB32, RAB34, RAB4B, RAB6B, RAB7B, RAB8B, RABL2A, RAD51B, RAI14, RAI2, RALGAPA2, RAMP2, RANBP17, RAPGEF6, RARB, RARRES2, RASA3, RASAL3, RASGEF1A, RASGEF1B, RASGRF2, RASGRP1, RASGRP2, RASL11A, RASSF2, RASSF3, RASSF9, RBL2, RBM43, RBM4B, RBMS1, RBP5, RCAN3, RDH16, RDH5, REL, RELT, RESF1, RETREG1, RFTN1, RFX2, RGPD5, RGS12, RGS19, RIC3, RIGI, RIMKLB, RIN3, RIPOR1, RIPOR2, RNASE4, RNASEL, RNASET2, RNF125, RNF144A, RNF150, ROBO1, RORA, RRAS2, RTKN2, RTL6, RTN1, S1PR1, S1PR3, SAMD4A, SAMD8, SAP25, SARM1, SASH1, SATB1, SAYSD1, SBK1, SC5D, SCARA3, SCIMP, SCML1, SCML4, SCN4B, SCUBE3, SEC14L2, SECISBP2L, SEL1L3, SELL, SELP, SEMA4D, SEMA4F, SEMA5A, SEMA5B, SEMA7A, SENP7, SEPTIN1, SERINC5, SERPINB8, SERPINF2, SESN3, SETBP1, SFI1, SFRP1, SFRP4, SFXN3, SGPP1, SGTB, SH2D1A, SH2D3C, SH3BP5, SH3TC1, SH3YL1, SHE, SHISAL2A, SIDT1, SIGLEC1, SIGLEC10, SIMC1, SIPA1, SIRPB2, SIRPG, SIT1, SKI, SLA, SLA2, SLAMF1, SLAMF6, SLC15A4, SLC16A2, SLC1A2, SLC1A3, SLC22A17, SLC22A3, SLC24A3, SLC24A4, SLC26A7, SLC2A3, SLC2A6, SLC39A10, SLC44A2, SLC45A3, SLC46A3, SLC7A7, SLC8A1, SLC9A7, SLC9A9, SLCO2B1, SLFN5, SLIT3, SMAD3, SMAD4, SMAP2, SMARCA1, SMARCA2, SMCHD1, SMIM14, SMO, SNCAIP, SNED1, SNN, SNX2, SNX20, SNX22, SNX33, SNX9, SORL1, SOX13, SP100, SP110, SP4, SPART, SPDYA, SPEF2, SPG11, SPI1, SPIB, SPIN2A, SPNS2, SPOCK2, SPRY3, SRGAP1, SSTR2, ST6GALNAC5, ST8SIA1, STAG3, STAMBPL1, STAT4, STAT5A, STAT5B, STIMATE-MUSTN1, STK10, STK17B, STK32B, STMN3, STOX2, STRC, STX7, STYX, SULT1C2, SUMO4, SUSD1, SVEP1, SVIL, SWAP70, SYCP2, SYDE1, SYNPO2, SYNRG, SYPL1, SYS1, SYT15, TAFA2, TAGAP, TAGLN, TAMALIN, TANGO2, TANK, TAS2R31, TAS2R43, TBC1D10A, TBC1D10C, TBC1D15, TBC1D30, TBC1D4, TBC1D8, TBCK, TBX1, TBX18, TBX19, TBX21, TC2N, TCAF2, TCEAL3, TCEANC, TCF7, TCF7L1, TCP11L2, TDRP, TEAD2, TENT5A, TESPA1, TEX9, TF, TFAP2E, TFEB, TFPI, TGFBR1, TGFBR2, THBD, THRB, TIAM2, TIFAB, TIGIT, TIMP3, TIPE2, TJP1, TLCD4-RWDD3, TLCD5, TLR10, TM2D1, TM4SF18, TMC8, TMED8, TMEM119, TMEM131L, TMEM150C, TMEM156, TMEM163, TMEM178B, TMEM200B, TMEM204, TMEM220, TMEM229B, TMEM255B, TMEM273, TMEM47, TMEM50B, TMEM71, TMLHE, TMOD1, TMOD2, TMSB15B, TMSB4X, TNC, TNF, TNFAIP3, TNFRSF11B, TNFRSF13C, TNFRSF25, TNFRSF9, TNFSF12, TNFSF8, TNS1, TOX, TPD52L1, TPM2, TRAF1, TRAF3IP3, TRAF5, TRAT1, TRIB2, TRIM14, TRIM22, TRIM34, TRIM38, TRIM44, TRIM5, TRIM68, TRPC1, TSPAN14, TSPAN2, TSPAN32, TSPAN33, TSPAN5, TSPYL2, TTC14, TTC16, TTC24, TTC34, TTC39B, TTC39C, TTC9, TUB, TXK, TXNIP, UBA7, UBAC2, UBASH3A, UBD, UCP2, UGCG, ULK2, UNC119, UPB1, USP12, USP20, USP33, USP51, UST, UVRAG, UXS1, VAMP1, VAMP2, VANGL2, VCAM1, VMA22, VNN2, VPS13C, VPS13D, WASF3, WASHC4, WDFY2, WDFY4, WDR5B, WNK3, WWC2, YAP1, YPEL1, YPEL2, YPEL5, ZAP70, ZBTB10, ZBTB14, ZBTB16, ZBTB18, ZBTB20, ZBTB25, ZBTB37, ZBTB4, ZBTB43, ZBTB46, ZC3H12D, ZCCHC18, ZCCHC2, ZCWPW2, ZDHHC11B, ZDHHC17, ZDHHC21, ZDHHC24, ZEB2, ZFAND4, ZFHX4, ZFP14, ZFP28, ZFP3, ZFP36L1, ZFP36L2, ZFP90, ZFPM1, ZFPM2, ZHX2, ZMAT1, ZMAT3, ZMYM1, ZNF140, ZNF154, ZNF155, ZNF175, ZNF19, ZNF223, ZNF225, ZNF227, ZNF230, ZNF234, ZNF25, ZNF256, ZNF285, ZNF287, ZNF318, ZNF333, ZNF345, ZNF347, ZNF354C, ZNF362, ZNF382, ZNF397, ZNF415, ZNF423, ZNF43, ZNF430, ZNF439, ZNF441, ZNF467, ZNF471, ZNF483, ZNF487, ZNF493, ZNF502, ZNF506, ZNF528, ZNF529, ZNF540, ZNF549, ZNF559, ZNF559-ZNF177, ZNF565, ZNF570, ZNF582, ZNF605, ZNF610, ZNF641, ZNF660, ZNF665, ZNF667, ZNF677, ZNF699, ZNF71, ZNF737, ZNF75D, ZNF763, ZNF773, ZNF792, ZNF814, ZNF83, ZNF831, ZNF84, ZNF846, ZNF860, ZNF879, ZNF891, ZXDA
